Gene lists read by software from the paper's tables and supplementary files (Rummagene). Names were converted to human gene symbols, whatever the organism studied; row order is not kept.

Genes (1586): CTTNBP2NL, COMP, MLXIP, SLC45A4, RDH5, RASD2, CDCA2, RPS21, IRS1, WNT5A, TSPAN13, KRT19, GZF1, CDK15, STAR, MAB21L2, CYB5D1, NRIP3, OTUB2, TOP2A, PGBD5, PCDH18, CHRDL1, C1orf198, CLK2, STX1B, EFHD1, EVA1A, MPP2, A4GALT, CDK3, JMJD1C, NEK2, ADGRG6, MAFF, AGAP3, RPL8, RAD51AP1, LIG1, MRPL12, PTHLH, HAUS4, GAS1, HOMER1, FOSL2, TMEM184A, CDC20, MPP4, NECTIN4, SREBF1, FRMD4A, HSPB6, CKAP2L, IRF2BPL, ATAD2, ATG101, FAM167A, CENPN, COXFA4L3, REL, BCOR, SPTLC3, PLK3, ST6GALNAC5, MPV17L, NOL4L, SLC2A1, SOWAHC, SIX1, NPW, DUSP4, RRM1, SSTR1, RANBP2, SCN9A, NR4A3, POLR2L, RAPH1, HPDL, DPF1, SDHAF3, KBTBD8, HDHD2, ARHGAP18, OLFML2B, PYGO1, AFAP1, TMUB1, GDF5, SAPCD2, MAMLD1, CMC2, GCNT1, SNRPF, FBXL22, CLDN11, ASTL, CENPF, DUSP5, TMEM51, WNT11, TPX2, CARNMT1, ANXA2R, PTPRQ, AUTS2, CLMB, CENPV, GINS2, APLN, MAP3K4, RGMB, MARCKS, ALDH18A1, MILR1, ZSWIM6, ARHGEF40, NIFK, NAV1, KNL1, RARRES1, TMEM88, BIRC5, HOXA6, SPRY2, RPL41, UBE2S, SPATA6, ABL1, BDH1, ADO, UCHL3, DEPDC1, ZNF362, MICU3, ENPP1, HNRNPM, SYNPO2, LRRTM2, PPL, NRM, NAPEPLD, HMMR, IRF2BP2, PRRT3, CCDC80, RARB, EGR3, CDKN2C, TNS4, HAUS1, EXOSC4, ATP1A3, MYOCD, LSM3, THBS1, NUDT1, ALPK1, RND3, CENPO, HOXB2, RAD9B, NR4A2, MAMDC2, LRRC8C, ABI3BP, KIF20B, SOX9, TMEM52B, ZBTB2, FABP5, MCUB, DLC1, FAM131A, RHBDL3, CILP, GOLGA8Q, CCND2, GNPNAT1, OLFM2, SRSF7, ZNF703, ASS1, RAD54L, BCAT1, DZIP3, BMP6, GRTP1, URGCP-MRPS24, CLGN, ABCD2, NUDT21, DUSP8, ARID3A, KRABD1, SLC19A1, FIBCD1, RILP, FOXF2, LONRF2, SPSB1, BOLA2B, CENPH, FOXS1, ZDHHC2, SVIP, C4orf33, CITED4, CTNNAL1, PHYHIP, SCX, KDM6B, IFIT1, STEAP2, EMB, HCFC1R1, SUMO2, HOPX, CDKN3, ZNF296, LRIG3, TRIL, RNF152, ABCG1, ARHGAP20, TAF9B, EHHADH, FOXD1, GDPD3, CCDC86, TMEM171, FOSL1, TOX, DAAM1, SRSF8, N4BP2, TEAD4, CDK1, ARHGAP11B, CCDC34, STMN1, MCM2, MOCS3, HAPSTR1, SACS, IL31RA, GKAP1, STK40, FZD8, PHF10, OAS3, TLR3, CXXC4, TLE3, MT1E, PNPLA5, HDIP1, ZNF467, SKA3, UPF1, CARMIL2, DDI2, KCTD11, ABAT, TBC1D32, HIVEP2, SYN1, GATA2, NANOS1, TRIB2, MKI67, PDXK, S1PR3, PHRF1, ELF4, MATN2, CLIC3, CERK, SLC38A5, RGPD5, IL12A, PTTG1, UQCC5, TUBB2B, DKK1, IGF2BP1, DDAH1, HOXB3, UBTD1, WDR4, PRIM1, IL7, PDE12, AGAP2, LCTL, MZT2B, ERRFI1, ZNF668, HOXA11, F3, KLF13, KIF4A, LIFR, ITGA6, PAICS, EFNA3, PPP1R14A, THUMPD2, NHERF1, KIF22, ABHD17C, TAF5L, EDN1, SSBP3, NEIL3, SLITRK5, INAFM2, PLCE1, NOG, ALDH6A1, DNMBP, C12orf75, CDCA3, MCM5, NKAIN1, TMEFF2, TAF1D, HYCC2, SOX4, PMEPA1, GAP43, SOCS6, SNCG, BAIAP2, SEMA3C, GATA6, SSTR2, PEG10, TNK2, SMIM32, TOMM5, FOXL1, MT-ND2, CD24, PAPSS2, RUNX1, CDK17, LUZP1, HOXA4, PLCH2, ZNF592, BCHE, FAM162A, PKP1, PBX1, VPS37B, CHEK2, TRIB1, IFT25, PTPN14, TICAM2, CNKSR3, CASP8, USPL1, RPL35, CHGB, FAM162B, KCTD12, ADPRHL1, NUDT13, GALNT15, NUDT4B, PODXL, RPL22L1, EHD1, MT1X, ID2, UBL4A, NUAK2, PFKFB3, OR4D9, SIK1, HNRNPH3, SYDE2, NFE2L2, AKAP12, CCNE2, OSR1, MAP3K2, C8orf58, SAMD11, TMEM37, LYPD1, EFHD2, LRRC15, TRIM14, FOXA1, ZNF695, NT5DC3, ASL, ZNF800, MPP1, WDR91, ANKEF1, CGN, OSBPL3, LMNB2, RBMX, SACK1G, BDKRB2, CHSY1, NEURL1B, NIPAL1, FSTL3, KLHL26, E2F7, NUP35, OXCT2, RELT, EPHA4, ADAMTSL1, TRAF3IP2, DNAJC22, LRCH1, PTGS2, PDE6G, CDCA4, ACSL5, ALKBH4, CDK2, KIF20A, GTPBP4, ENC1, EPHA2, HS3ST3A1, NXN, TMEM100, FOXO3, RRP1B, UPP1, SYNPO, FANCI, ARID5A, PLCXD1, GPR183, SYNCRIP, PPRC1, VAMP8, KPNA2, SOX11, B3GALT2, PRRX2, CDC42EP1, DACT1, INTS6L, BCCIP, CREB3L2, ESM1, PRDM8, PUS1, NCAPD2, PRDM6, GPSM2, HEYL, NDUFAF8, HMGN3, CEP55, RPSA, NAB1, SPC24, SPAG5, PTCH1, TNFSF10, ADAMTS4, GAL, PDE7B, SERTAD1, SCRIB, SKI, RBM38, RFC3, HBD, SDC1, GPRC5A, ZBTB18, NXT1, ASIC1, RRAD, IGFBP3, C1GALT1C1L, SLC25A32, LHX6, AURKB, RASL11A, PAIP2B, GXYLT2, SHCBP1, ARHGAP11A, ASXL1, IQGAP3, GBP2, HTD2, SOCS2, ZNF48, KPNA4, ARMCX4, BCL3, TDP1, SH2D4A, DNAJB5, LSM6, NPPC, PPP1R3C, IQCJ-SCHIP1, ZDHHC11B, TMEM106C, NFIL3, GCAT, CDCA7, NFKBID, PSG1, SHB, CPEB4, ERCC6L, CDC42EP3, KCNG1, LOXL1, ACHE, PRKAA2, CHST3, DUSP2, NCAPH, CRISPLD2, HOXB5, PPARG, MSX2, RASL10A, DZIP1L, ITGB3BP, PHF19, MND1, C1orf21, PRELP, LXN, NYAP1, RBM15, PTGER2, HNRNPD, C5, GCHFR, MGARP, SIRPA, HHIP, WDR43, TIMM23B, CCBE1, THBS2, NCS1, ZNF215, S1PR2, KNSTRN, KDM7A, ZMYND8, FOXC1, HOGA1, RHOB, ADAMTS15, WDR62, ANKRD18B, PDGFA, KBTBD6, UBE2T, JMJD6, TMEM151A, XTBD1, FJX1, SPACA6, CXCL12, FRMD6, RUNX3, NCR3LG1, SFRP1, CDA, PRSS3, HIVEP3, PRR11, UHRF1, SUV39H1, MNS1, CGB5, TMEM121B, RAB20, DPF3, REV3L, JUN, ECD, TTC9, HOXA3, AEBP2, MYCBP, ESR2, RFC5, ITGBL1, NAV2, MAMSTR, HAS2, MAK16, LRIG1, PCBP3, SCD, TGFBR1, SPIN4, VGF, NEK7, SPRED2, F2RL1, CCDC8, COTL1, FAHD2B, RPS9, FOSB, DDX39B, GGH, ZNF860, ANXA2, CENPI, FOXO3B, CIITA, COL17A1, IGFLR1, MED7, POLR1C, ARL4C, RAB26, TBX2, KCNK2, CEP128, DTYMK, PTPN22, ECT2, SRSF3, CDC45, DKC1, ALDH7A1, ATP6V0E2, PSIP1, CGB8, NIP7, RIN1, TUBB3, NUDT15, NAP1L5, NXPH4, EPHA3, MRPL11, SLC24A1, CDC42SE1, TNFRSF1B, CTPS1, PDE4B, SPATA2L, RAB30, CLSPN, PSMD2, RAC2, LIMA1, IL1A, CORO1A, PTGDR2, CEP70, LFNG, KCNJ15, DPM1, FAM43A, RUVBL2, ZFP69B, CDON, SH3BP1, CD177, PACSIN3, ANXA3, SUOX, PLK4, ACBD7, PER1, MAP7D2, SNAP25, LDOC1, SLC7A5, MCM7, CLDN4, TRA2A, FLRT3, MID1, ZC3H12A, PDGFRL, EVI2A, MEIS1, C11orf71, GEN1, QTRT2, RAN, GLT8D2, CITED2, PLCD4, ADRA1B, ZNF485, KIF14, RNF112, ZNF276, KRT80, SNAI1, CHRM4, SPHK1, DDO, PALMD, ORC1, CD248, PRLR, RRS1, NPTX1, NOS1AP, BDKRB1, N4BP3, TPM1, MCL1, SLC7A14, RBMS1, GXYLT1, SPAG4, CENPU, PXMP2, CBFB, NGF, POLR3G, SNRPD1, PLCB1, AMOTL2, TRIP13, DUSP7, GTSE1, ROCK2, TMEM200C, ZNF579, ELMO3, NUSAP1, DDX47, ANP32E, CDK7, GPRC5B, SEC14L2, WNT5B, ATOH8, TMT1A, DRAP1, RELN, MFNG, RIMBP3, GPR75, CRYBG1, ACTC1, RASD1, RNASEH2A, RASL11B, PGF, TRIM62, CISH, CIT, UQCRHL, C4B, DUSP1, BCAR3, PHLDB2, HS3ST3B1, GUCY1A2, HMSD, AURKA, PRC1, ZP1, DYRK2, CDCA8, EFR3B, FOXF1, GLI2, ZNF586, KIAA1586, DDIAS, AJAP1, BCKDHA, MELK, EML4, ERF, SNX18, ANXA8, CENPP, TSLP, SMIM3, FABP4, AOX1, PAQR9, SH3PXD2A, SYT12, CFH, PRICKLE1, TMEM160, SHISA2, LMNB1, IER5L, TWNK, CAVIN4, HEG1, SUSD4, PDE10A, RGCC, CDK5R2, LMCD1, ADH1C, USP36, LYSMD2, UFSP1, CGB3, HASPIN, MCCC1, HRCT1, ZYG11A, CLDN14, NOP2, SLC30A1, PSCA, MT1B, CEND1, CSE1L, CLCF1, IHH, COL8A2, BNC2, MMACHC, MALSU1, HDGFL3, PCOLCE2, SCN2A, CMBL, WNT3, ATP6V1G2, APOBEC3D, SOCS3, SERPINE1, FDXACB1, PSG5, EGR2, ADARB1, FOXE1, ROR2, CPEB2, AMER1, FSTL4, NOLC1, ADAM32, CHD1, GPR157, THSD7A, AHDC1, NPM2, TAGLN3, OIP5, KIF21A, MASP1, KLF4, FOXO1, HTR1D, MDFI, FRMD8, MAD2L1, TUBA4A, ALDH1A1, SH3TC1, GPR20, BDNF, PGM2L1, MTFP1, ANLN, ZNF649, OXCT1, TTK, TOMM22, RARA, UCK2, NFKB1, CEP72, MEST, RWDD1, CSRNP1, WNK4, DLX2, TMCC3, FHOD3, CSF1R, BUB1, THSD8, SMURF2, NOB1, SRSF1, BRIX1, WNT10B, GRIP2, CATSPERT, ADIRF, COQ2, NBPF14, CCDC152, EGR4, PKD1L2, RGPD8, KCNH2, CKS2, LRRC4, SUV39H2, TRMT10C, S1PR5, CCNB2, TGFB3, WNT7B, NHP2, SLCO4A1, ACOX3, SOCS5, RUMY2, ADAM21, SMC4, SYNE2, SHROOM2, DMC1, FDXR, TSLIG3B, ATAD3B, LRRIQ3, PBK, MN1, PLEKHA6, MEDAG, FHL2, ZNF185, TCIM, PURB, MT-ND1, SNX30, POC1A, MBP, TOE1, CHMP1B, SORL1, C1QL1, CDC6, PCLAF, VEPH1, CDC25A, NOD1, GPR3, CSDC2, BNC1, MET, EID1, TRDMT1, UBE2C, MYPN, HMGN2, TMT1B, INTS6, HNRNPDL, CDH6, CXXC5, FZR1, FAM13C, BCL11A, LACTB, ATP5F1D, LRRC17, PCGF5, KDM8, SMAD6, PPP1R14C, FAM111B, CEBPD, MEF2D, SYTL2, ID1, NMT2, KRT15, ASAH2, ITPRIP, CD200, TNFAIP6, C1QL4, VDR, TACC3, CPA4, SLC38A4, STIL, NDUFA3, HPRT1, URB2, LYPD3, PIMREG, NR2F2, RPS29, SGO2, ATF3, CLDN3, SLC20A1, NCAPG2, OLR1, FAM216A, POLE2, RPL36, C1QBP, TMEM143, ELL, RTN4R, HOXA1, BLOC1S2, CCNA2, ZNF503, ARID3B, BHLHE40, RPS2, SERPINF1, RAP2B, PNPLA3, MYO7B, TFEB, SRSF6, RRM2, DHFR, OTULIN, PHLPP1, ABCA1, EME1, RNF126, SLC10A3, ISG20L2, CENPM, GNG10, SH3RF1, MRPL45, RYBP, KANK1, KRT18, THBD, GRAP, RUMY4, BMPR2, PARPBP, COL14A1, CHN1, PRKCH, GINS1, CENPE, MAST3, MYO10, SECTM1, TNFRSF18, SLC35F2, HNRNPA1, HR, SHPK, CKAP2, RTKN2, SLFN12L, NUF2, IL1B, PPT2, LBR, BMAL1, LPAR6, KLF10, FCRLB, USP7, IPPK, RBM12, SPEN, SFXN2, SDC4, ASPM, SCN2B, PGAP1, TOB2, ST3GAL5, SLC16A4, FHL3, NCAPG, SLC2A12, METRNL, MTUS1, DOT1L, STK17B, CETN3, PRMT9, WNT1, TET1, KIAA1755, TLNRD1, TAF4, KIF2C, THBS4, SLC7A1, BEX1, SNCAIP, EBPL, GRWD1, CKS1B, MC2R, ANKRD18A, SPDL1, FLNC, CTF1, ZNF469, GLMN, LRRC32, LSM4, ISM2, FOXQ1, ITPKB, PPP1R13B, PRR5L, UBASH3B, FIGNL1, KLHL3, CAMSAP1, PKP3, SOX8, RAB3A, GBP4, TCF7, KREMEN2, NOX4, KIF18B, IFI44L, PLEK2, ADH1B, SRP9, PHF23, RUMY1, ZNF17, AMZ1, CAMK2N2, TRABD2A, SMIM15, ANPEP, MAP3K9, TNFSF15, HES4, ZNF121, CABLES1, NOTUM, FGF18, FES, HEY1, SPTB, SLC16A12, PDP1, XKR5, TAGLN, DDX24, ANKRD24, IL21R, MEX3B, NSD2, PDGFB, MYH15, DEPDC7, KISS1, GALM, MBNL3, SLC16A7, NDRG1, TUBA1B, QSER1, RACGAP1, LSM5, C18orf54, UTP3, TSKU, POLQ, HS6ST1, GPR135, LYL1, VGLL3, HOXA5, TNS1, MAFK, MAP1S, PROB1, VASH2, HNRNPR, EPHB3, NKX3-1, DRAXIN, PHOSPHO1, SIRAL2, CCNG1, GNG7, NME1, TMEM201, FOXP4, SNRPG, GINS4, GDNF, PC, APOO, TOP1, NOP16, CA12, HIC1, TUBA8, SOCS1, NETO2, ETS2, NGEF, MED14, CORO2A, MCHR1, SMOX, SERPINB7, KSR1, RGS2, NRARP, FKBP5, GABBR2, MZT1, CNN2, PKDCC, PRAG1, NUFIP1, UCP2, RNF168, MAP2K6, PKMYT1, SACK1D, KCNN4, DLG2, ZBTB21, CREB5, FAM107B, EGFLAM, POP1, CENPA, BTG1, RPL39L, NFKBIZ, SLC25A5, HAS1, ZNF749, FIGNL2, SNAI2, NFATC1, CRACR2B, NBEAL1, CARD10, BAK1, PPAN, CCDC18, MT-ND6, PPP1CB, CSTF2T, MXD3, ST3GAL1, TACSTD2, CHCHD10, BHLHA15, FLNB, NOL12, ABCB9, CDK12, NKRF, DBNDD1, EPHX2, NOCT, AQP3, DBP, RGPD6, CASS4, GPR85, LZTS1, NEGR1, LONRF3, GADD45B, HOXA2, HELLS, ASPA, TK1, VMP1, NDC1, KCND1, HNRNPH1, SLC25A10, NRP1, LIF, ZWINT, SH2B3, PDE5A, PLK2, DUSP10, NR3C1, OXTR, AKAP17A, AVPI1, TBX5, DCUN1D3, FOXG1, SLC19A2, BMS1, TIMM8A, SCAF8, MYBL2, CCNH, SNAI3, CCL2, IL11, ANAPC15, CDH4, GDF6, C2orf69, SMTN, TGIF2, FOXK1, SLC9A1, SMIM1, GPR39, UAP1, PRDM1, CPM, SLC25A25, PTGER4, FANCD2, CAPS2, CTSC, CHRNA9, ZNF408, MYEOV, SKIL, C11orf87, PARD6A, VSIR, CAB39, NBPF10, GEM, TGIF1, HOXB6, RPS17, VEGFA, APCDD1, SIM2, SERTAD3, NEDD9, LRRN4CL, TUFT1, BRIP1, ADAMTSL2, NR4A1, FUT4, PITX3, LIN7C, SMURF1, PRKAG2, MYH10, SHMT1, ASB6, NIPAL4, REST, ZNF821, C1orf53, PLAUR, HBEGF, KIF11, NET1, P2RX6, NDC80, AUNIP, FSBP, INSIG1, TMEM263, PLIN4, CACNA2D3, ARHGEF5, CREM, RNF122, TMEM238, DACH2, KCNJ11, DIAPH3, TESMIN, GPR68, CLEC14A, IFIH1, DLGAP5, MBD4, CRABP2, PPP3R1, TPRKB, BLM, CAMKK1, EVI2B, TENM2, GSG1, UQCC6, EZH2, PLEKHA2, RPA3, GJD3, SEMA6B, WNT2, SMAD7, ETV3, SUSD6, INCENP, PTGES, MOB1B, CEBPB, PSRC1, BUB1B, ZNF597, TMED7, PLPP3, GALNT16, MOCS2, KIF23, TIMP3, CIP2A, TEX2, ARSI, FANCG, ZNF331, SH3RF2, DDX21, GPRIN3, SKA2, EFCAB11, TROAP, MARS2, PER2, STARD4, CCNB1, KNTC1, INHBA, MAP2K3, CENPK, CENPW, ZFP36L1, NEK6, SNRPA, RAD51C, AGO2, HSPB8, FERMT1, SRRT, DACT3, RCL1, DHRS3, BCL9L, USP12, WNT4, FBN2, ILF3, IFFO2, KLF9, ELL2, BZW1, TSPYL1, RIDA, CAVIN2, YRDC, NAA15, TBX3, SRRM3, PCDH9, PCNA, HNMT, NAF1, ARAP2, ETFRF1, CBARP, ZNF365, JDP2, CAV1, TMEM41B, TYMS, CISD1, JUNB, MYLK2, KIFC1, ALPL, PRSS12, TSHZ3, SLIT2, RGPD4, CDCA5, FOXC2, SMC2, LMTK3, TJP2, RUNX2, NCAM2, ZNF697, ITPK1, IL17RE, CGB7, FBXW7, HMGB1, HOXB8, AK6, DEPDC1B, TINAGL1, CALM3, DTL, NUAK1, CD83, FST, MGAT5B, REXO5, PDE1A, ANGPTL4, SIRPB1, CDC25C, TMEM119, NAGS, SHC4, ZNF462, RASSF3, SCHIP1, PPARGC1B, NTSR1, FOXM1, LAMC2, NXNL2, TBC1D10A, TLN2, MYC, BEND3, RIOK1, SGK1, RPP40, PLK1, STX1A, KCTD15, CYFIP2, ESCO2, IL6, GALNT5, PDE4D, MB21D2, GRIA1, POLR1E, HNRNPAB, NEFH, RPTOR, AKR1C3, TCEAL1, NDUFC2-KCTD14, SPRY4, ZNF92, CCDC171, TTC39C, TMSB15A, WDR76, ALYREF, E2F8, RANBP1, LMOD1, SRSF2, APOBEC3B, TMPO, SMS, FMNL1, GRIN2D, ABCA8, TMEM217, SNRNP25, LIMK2, RRAS2, CDT1, CCDC71L, EIF3A, GFPT2, TMEM65, DDB2, KHDRBS1
Column: ao5c02459_si_002.xlsx-Table_S3-Unnamed_4

Genes (1487): ADGRD1, CD96, SLC7A11, ZFP3, PSEN1, ZNF229, MEIS3, GPR137C, TEKT2, USP50, TMEM26, TIGD2, ETV5, COL7A1, GPATCH1, ZNF322, PLPP2, SHANK3, SESTD1, FAM86B2, MED12L, ZNF774, COL24A1, ATP6V1C1, RFTN2, ZKSCAN3, CLDN23, GLA, BACH1, HIPK1, LGALS9, ZNF382, MYH3, RAI2, MBTD1, COL8A1, PEPD, NBPF11, RNF13, TXLNB, C20orf204, RAB3IL1, EXD3, RAB29, TANGO2, RICTOR, CYBRD1, ERO1B, IRF2, TEF, MCTP2, CCDC40, PANX2, ATP6V0D2, SLC7A7, R3HCC1L, CA5B, LAMA1, ZNF547, RASSF2, PTPN6, ZNF707, CIB2, EPC1, ESAM, ZRANB1, VWA7, C1QTNF5, PTPRE, ZNF438, ALPK3, FRAT2, ZNF232, RGS5, NSMF, HSD11B1, DRC1, GUCA1B, CEMIP, LDLRAD4, MROH1, KRT4, FLI1, ZNF43, RHBDD3, CCDC144A, ZNF862, APOC1, KLF5, TANK, CDKN1B, TACR1, GRM2, MTURN, TNFSF18, GPX3, TSSK6, SLC33A1, ZNF486, IL2RB, DDN, NUPR1, SVIL, NNAT, AIFM2, NPFF, STRIP2, CEBPA, PABPC1L, PODXL2, RGS17, GALNT18, PLPPR3, ZNF77, ZGLP1, FGL2, TXNIP, ZNF763, DNALI1, VASN, TMPRSS9, CTSS, WRAP73, TOGARAM1, DRC5, ZNF181, ABCC2, COL9A3, STARD9, JMJD7-PLA2G4B, TRIM47, ADAM23, KLHL24, CD163L1, DOK6, ENOX1, PGGHG, ZNF493, ZFP28, WLS, ZNF619, TP53INP1, ZNF563, SLC15A4, DOK3, PECAM1, KIAA1614, PITPNC1, SPRYD3, CADM4, CABCOCO1, MELTF, SWT1, EBF1, GOLGA8B, EVC2, TGFBI, PLXDC1, AKR1B1, TBCE, AFTPH, MANBA, PTP4A3, PCDHGA3, HEXA, GPC5, RAP1GAP, ACP5, ARL4D, CRYM, HSPA6, THRB, SLC29A3, GCNA, CD9, PARS2, TMC1, MAP3K12, EDNRB, ZNF280C, ZNF425, GOLGA6B, DBNDD2, IDUA, ALDH8A1, CASQ1, TRPC3, CREG1, AGPAT4, ZNF420, CTSF, GVQW3, TRIM73, ARID4A, BAMBI, ATP6V1C2, SCG2, OSER1, TAP1, ADAP2, ZNF470, SLCO2A1, COMMD3-BMI1, TMEM50B, ULBP1, ELFN1, PLXNB1, TBX19, ZNF566, FAM135A, FAM53A, DHRS13, TYRP1, PSD, TMEM140, FAM161B, TCP11L2, LZTFL1, FGFR3, TBCEL, FBXO48, TMCC1, ADGRB3, PTPRN, TAF4B, KCNH3, APOE, CCDC17, RB1CC1, RNF146, UCP3, STX11, MAP3K15, ZNF254, DPP7, GMPR2, CD58, SEC31B, ABCA9, EPHA5, ZNF84, GMFG, TPCN2, VAMP2, PRX, WHR1, ZNF439, CCDC102B, SPSB3, SCUBE2, SH2B2, CIART, ZNF616, APOL1, MEPCE, CHDH, SLC44A3, PCMTD1, MMP14, LMTK1, ZNF284, PPP1R10, CRIP1, UBALD2, ADAMTS12, AOC2, ZNF91, ANKLE1, NPHP4, CLEC2D, IL4I1, DPYSL4, ZNF585B, WDR89, TRPS1, UNKL, MYO1D, WDCP, CELF2, NOTCH3, ABHD4, LPAR2, USP49, NQO1, NRROS, IGDCC4, PACS2, AKR7L, CACNA1G, IL33, CDADC1, AMDHD2, SNORC, RAPGEFL1, MTSS1, DYNC1I1, CPNE8, KYNU, MSTN, MMP15, PAM, B4GALNT2, CSKMT, OVGP1, CCDC117, C1orf162, PAQR6, ANK3, NIM1K, ZNF461, INCA1, NXF1, CADPS, TPP1, LDLRAP1, GCLM, FZD5, LYPD6B, SMAD1, RMND5A, RPGR, HGFAC, RBM5, SCPEP1, SDC2, ARRDC4, CBLN3, C8orf48, ZNF302, NCF2, ZSCAN5A, ACVR2A, HS1BP3, KIFC2, DIAPH2, B4GALNT1, DORIP1, HFE, ZNF610, SYTL5, RETREG3, SIRT4, CPT1B, LPIN2, ATP2A3, CACNG7, ELN, TEDC1, ITGAX, GRIN3B, HES1, IL34, IL18R1, LRP2BP, PCDHGA7, KRT79, ZNF474, DNAJB4, SAV1, ANXA4, CHL1, VANGL2, ICAM5, ZFP82, IQCN, YPEL4, ARHGEF28, ZNF253, BACH2, COL20A1, AGT, CLDN12, KLHDC9, CNNM1, TAS1R3, PNMA6A, SEL1L3, ING1, CLCN5, ZNF671, KCTD21, ZNF627, ZC3H6, SRXN1, BRICD5, NRG1, SHROOM3, ZKSCAN2, DZANK1, SCART1, C3, RNF44, UAP1L1, MGP, PCDHGA1, SHPRH, FBXL3, ATOSA, AKR1B15, ZNF687, TMEM117, CHRNA1, ERMAP, PCDHB9, CSPP1, C3orf62, CYP2R1, HPS1, CALHM5, ABL2, CCDC68, TRPA1, SLC2A13, YEATS2, FAM229A, CTSA, L3MBTL1, EML5, TRIM72, CRYGS, TMX4, ZNF837, SERPINE2, GPRC5C, SLIT3, ZKSCAN4, ZNF320, YPEL2, GRB7, DENND6B, IMPG2, NEO1, ANKRD10, TP53AIP1, OSBPL1A, TRIM45, AADAC, PCDHB15, ZNF2, TCF7L1, EPDR1, ARL10, RFX8, NPAT, SLC7A8, CFAP184, EFNA4, PTGDS, TMEM59L, RPS6KA3, CHST1, ZNF214, SLC6A12, INPP4A, BCORL1, CELSR1, RNF227, SCN7A, FOXD4, SLC1A2, HAS3, PFKFB2, CLCN7, SUCNR1, C19orf18, HMGB2, SLC23A3, KLHL41, FRAT1, GGNBP2, KCNMB3, LGMN, CTXN1, PARM1, ARHGAP32, FLVCR2, SLC3A2, ZNF564, THAP9, HSPB3, BRD2, SEZ6L2, ZNF28, HACE1, TLCD2, SPON2, KDM4D, ACVRL1, INHBE, PLEKHF1, OTUD3, GRIA4, PDK4, SYT14, PSAT1, SNED1, UST, CPEB1, MFRP, FMOD, PRUNE1, ZNF433, ZNF235, CHSY3, RAB23, HTRA3, PRKCG, ZNF699, ADAM28, PCDHB14, ITIH4, ASNS, RIMKLB, YJEFN3, TMEM170A, DKK3, MFAP3, TMEM63A, ANKRD44, PCDHA7, RNF128, ERVW-1, ARHGAP42, ESRRA, B3GNT7, RAPSN, SERPINI1, P4HA3, BEX4, MAF, CREBRF, SLC40A1, CRELD1, MME, ZNF160, PI16, CRYAB, EEF1D, RHEBL1, KLHDC8B, ADCY9, GAA, PLA2R1, RGS9, COL18A1, CCDC154, SHC2, RNF38, ALDH1L1, ZNF534, ZNF177, ZNF555, ZNF471, ADAT3, SLC16A6, ZNF852, MADCAM1, CTSO, CCDC112, DLL4, ZNF670, BTC, SBSN, PLGLB1, DCLRE1B, ZNF776, CHRNA10, ZNF222, TBX4, PCDHB5, SPX, CCPG1, AP1AR, TMEM150A, TTC32, AKR1B10, PCDHGA5, DGCR8, AGAP4, ZFP36, DNER, SPNS1, PYGM, UBAP1L, DMKN, COL4A6, KHDC4, KLHL38, ASGR1, MMP3, SLC37A1, NCOA7, NPIPB6, TRIM65, ZNF746, RPP25, FAM76B, ZNF30, PLAC9, C11orf96, NAPB, LAMB4, RAG1, APBA2, NTM, PCDHB11, C9orf152, SGTB, EBF4, CCDC57, IGF2, IFI30, CHAC1, SERF1B, ANKRD52, ME3, CDKL2, CKMT2, ZNF791, CATSPERE, LRRC3, VSTM4, DGKQ, EPC2, KRT3, CEP85, LRRC37B, ASTE1, ZNF514, LACC1, ZNF174, ZNF775, ZNF692, CRLF1, DNMT3B, CRTAM, C1QTNF3, HDAC9, DNASE2, HSD17B7, PPM1L, HAGHL, PCF11, TSPAN11, PCDHB16, JHY, HSF2, HHEX, GREM2, INSC, PCDHGB7, SMAD9, SPRN, NGFR, ZNF711, ZBTB48, FGD4, ADAP1, SERTM2, COL19A1, CBS, N4BP2L1, OSGIN1, SYNRG, IFIT2, LIPT1, UNC13D, HMOX1, AQP1, MLLT10, NPC1, FNDC4, JAG2, LRIF1, PCDHGB1, FZD9, GPR63, ZNF223, APOL4, ZCCHC12, C21orf91, PCDHB13, ZNF582, PRSS27, FICD, ZNF701, BEST1, GLCCI1, TBR1, MATCAP2, OSBPL6, CTHRC1, EPS8L1, LUM, FTL, HTR7, CARD14, PDZD2, CRIP2, ZNF75A, TOP6BL, HSPBAP1, SEMA6C, APBA1, RHBDD2, CAMK1D, ELMOD1, ACAD11, GDPD1, RSRP1, CTNS, SPP1, ARSA, CHMP4A, ADGRL3, CFAP70, CHI3L2, ZNF44, PCDH10, AKT3, PJVK, TPRN, ZNF397, CLBA1, LUZP2, TSC22D3, KLF2, NPIPB12, HEPH, SERPINA3, CTSD, CD22, CD36, RABL2A, FTH1, TRIM68, DDIT4L, PPFIBP2, LIPT2, GID4, RASA4B, CBX8, RASGRF2, OXR1, TDP2, RTN1, COLQ, TIMCC, HERPUD1, CSPG5, CAPN3, ZNF419, SFMBT2, GRIK2, LSMEM2, ITGA1, FOXJ1, KIF9, BEX2, HINFP, RSBN1, SQSTM1, PPP1R15A, GPR176, ZNF823, GABPB2, PPM1E, PIP4P1, TREX1, ZNF624, PLGLB2, IRAK3, RHBDF1, ENTPD1, TMEM81, NFKBIA, UNC13A, B3GALT1, ZHX2, ADORA1, ZSWIM5, FBXO32, CXCL5, ZNF490, PAMR1, SMYD4, ZNF224, MSS51, IGF2R, DHFR2, ADTRP, MYADM, SLFN5, BATF3, POU6F1, ANKRD28, PHYH, ARHGEF6, KLHL30, KIAA0319, ZNF844, ZNF662, TMEM44, GPNMB, STON1-GTF2A1L, CTRL, ZNF440, ZNF813, ABCC4, ZNF510, PNRC1, PPP1R26, TMEM150C, ANO1, NAPSA, SPATA13, SPEF1, CEL, GPR55, ZNF594, MYO15A, TUB, GCNT4, PLA2G4C, ZNF879, CPT1A, CASP4, STX3, ITGB7, HAPLN4, TRIB3, PILRA, PSPN, LCNL1, TG, ZNF790, ANKHD1-EIF4EBP3, HES7, RBM33, MYO1F, KLRD1, CYGB, C1S, UBN2, BGN, LMBR1L, CYSTM1, PDE9A, MXI1, BBS1, ACVR2B, C1orf74, BNIP3, ZNF20, NDNF, C1QTNF6, BBC3, ABCA13, OLFML2A, FAM227A, KALRN, TMEM132A, RNF144A, POPDC3, PPIL6, SPOCK2, TBC1D8, BIRC3, LRRK1, CCDC87, NUMB, PLBD2, LRRC37A2, ITGB5, KANSL1L, TMEM169, OTOGL, ZIK1, ZNF480, FAM220A, SPOCK1, LAG3, PDIK1L, PLAT, SLC17A5, MMP12, WDR19, CELF5, ZNF230, ABCA6, OGT, ZNF329, ZNF333, ST8SIA5, NOL3, ATP6AP1, DNAJC6, RNF24, AHR, CXCL10, ZBTB5, PLEKHH2, AIRE, ZNF182, ZNF596, TMOD1, CYP19A1, IP6K1, AVIL, RUNDC3B, GPC4, VLDLR, CASP12, KMT5C, PID1, C9, CDHR4, FBLN2, PHF21A, ADM2, IL16, TAF15, RFX2, CLDN15, ZNF184, HMGCS1, LRP1B, ITGAM, IL24, TNFSF9, TTC21A, HTRA1, SLC6A9, ALAS1, CHI3L1, HYPK, ABHD12B, SOD3, COCH, ZNF81, KHNYN, LARGE1, ZNF233, ZNF205, SLC6A15, CCDC191, ABCB1, ZNF521, TRIM66, FER1L6, ST3GAL6, MTHFD2, MMRN2, ZNF736, IQCK, MUC20, TECPR2, C1QTNF1, FAHD1, ZNF385D, ZSWIM3, ATP9A, COL5A3, LCA5, HCLS1, ZNF57, ZNF577, PLSCR1, NPC2, MIS12, HSD17B2, CLDN1, TYSND1, GLB1, THEMIS2, MUC17, NRBP2, MYCL, ULK3, NUDT14, MNMIP1, FHL1, DMTF1, PARP6, ABTB1, KIF27, ACCS, ABCC5, UBC, VCAM1, PLAG1, PLCH1, ACVR1B, HDHD3, CD276, NEU1, NCKAP5, ADPRH, KCNC3, SLC6A6, MAML3, PYCR3, GTPBP2, PTPRR, PSEN2, CACNG6, FBXL20, PCDHB7, LTK, ATF7IP, ZFYVE1, ACSS2, TMEM38B, MAFB, PIEZO2, BMP2, ST6GALNAC2, ADAM12, ETV4, AFF2, BICRAL, SRD5A3, COL4A1, MMP2, ZNF354A, RBM44, CHRD, VEZF1, ZNF266, TMEM164, PCDHB8, FNDC1, KCND2, FBXO30, ENGASE, IQGAP2, VEGFB, ARHGEF37, SGIP1, TPH1, CAPS, CTSK, CLK1, EZH1, ZSCAN32, CX3CL1, FAR2, SAP25, PHF7, AXIN2, KLF12, TREM1, TMEM198, EFCAB13, TIGD7, HECA, MSL3B, ZNF473, VEGFD, GTF2E1, SGCD, LRRC66, MOB3B, SCN1A, PTPN3, GBA1, ARHGAP6, MMP1, RRAGD, PDPN, EGF, SLC24A3, CADM1, FAM53C, HERC5, CYP27A1, MAK, MYLK4, GGT5, PLIN2, ZNF569, ACAN, EPHX1, SPATA25, PMEL, PIGZ, OSBP2, CD1D, PLSCR4, ATF4, PCDHB10, PRICKLE3, ZNF585A, ADRA2C, ZNF658, SLC43A2, KCNH1, HCN3, KLF11, TMEM86A, STON1, SRD5A1, CCDC3, DNHD1, ZNF709, MEF2B, ELMO2, SLC16A13, GPR35, ARSG, ZNF552, ANKRD46, ALDH2, ICAM1, SLC25A13, REN, ADAM11, PSAP, MLF1, MVD, PAPLN, CYP4V2, SLC31A2, DNAJB9, SLC43A1, PAQR5, VAT1, ZNF14, SLC38A1, NFKB2, LASP1NB, CBFA2T2, ARL13B, REPS2, KCP, RAB11FIP4, CEP19, ZNF548, FAM217B, COL15A1, GAB1, ZNF133, COLEC10, AOC3, ZNF117, INPP5K, ZNF79, NRCAM, SENP1, EMP1, DCAF4L1, TM6SF2, LGALSL, SIRT7, RIPOR3, MOSPD2, FADS1, RNF135, WFDC1, ALS2CL, HPX, PDE3B, KLHL13, HDAC11, KLHL28, SETBP1, PLPP4, LURAP1L, CDC42EP2, MCF2, PALB2, RRAGC, GLIPR2, PAPPA2, GALNT3, RIT1, KCNH6, GLP2R, ANKZF1, KRCC1, KLHDC3, CTSB, ZNF626, GNPTG, HARBI1, LSMEM1, RBM23, CFAP58, PRR16, EDIL3, PLD3, VAMP1, ZNF319, ZNF700, TBXAS1, ATP8A1, SCYL3, FAM221A, LMBRD1, TMEM156, ITGA11, IL1R2, DFFB, IGIP, ABCC3, HSPH1, CWC25, HAL, MAN1A1, EEF1AKMT4, WIPF1, ZNF738, BAAT, MYBPH, PCDHGA8, TCEANC, QRICH2, ZNF615, WDR97, ZNF487, TFPI2, ZNF799, MFAP3L, PCDHGA4, WDR81, SLC36A1, IL15RA, PCDHB3, ZNF667, SLC48A1, ZSCAN18, TSPAN15, HHLA1, KRTCAP3, ZNF285, SOX6, SYPL2, ARHGAP24, WDR53, DCSTAMP, HMGA2, PBXIP1, ARMC7, ZBTB43, ZDHHC1, FOXJ2, FLT1, ERV3-1, RAB15, LAT, LRRC37A3, FHDC1, HVCN1, CGA, COL4A5, GPR137B, POPDC1, ZNF845, SERINC5, TRIM36, MMP10, ANTXR1, ADAMTS7, PLA2G3, ZNF782, BAIAP3, HKDC1, SPIRE2, LBHD1, LEPROT, SLC2A9, FOLR3, WHAMM, CCNG2, SEMA4A, CNIH3, ASB7, TSNAXIP1, RARRES2, KCNE4, SLC25A34, GABRA2, NFKBIE, ZBTB34, ASAH1, SPDYA, SLC22A23, KIF13A, PRKG2, NECAB2, DGKI, CCL5, FABP3, PRCD, GABBR1, TRIM54, CARD16, C20orf96, CASTOR2, SLC31A1, TRIM16, MCOLN1, NR1D1, VWA5A, KIF3C, CCDC120, ATP2A1, CBX7, SPDYE18, MICAL1, FAM76A, ANKRD49, ATXN7L1, CCNT2, TIMP1, DDIT3, CCL26, FCMR, POPDC2, TMEM17, RAPGEF4, ITGA8, DCAF12, HIP1, CPQ, GIGYF1, ARID1B, KDM6A, ZNF449, IGFBP7, HMCN1, AGAP6, TNIP3, AKAP6, AMH, HMBOX1, TRPC6, KIAA1671, NAV3, ZNF691, ATRNL1, GLUL, HSD17B14, SLC6A16, TPPP3, RIMS2, RAPGEF1, ZNF101, C2orf66, LYST, SLC38A7, NFATC2, HGD, FCRLA, PNPLA8, COL4A2, ADM, CCDC170, FOXP2, PLXDC2, ZNF558, PPFIA4, KLHL5, ZNF251, CBLN2, GAREM1, COL9A2, ZNF491, SYNE3, DUSP22, INHA, NPIPB4, KDR, FMN1, ZNF696, ARVCF, RNFT1, TSNARE1, CCDC184, UNC5CL, PELI3, TMEM132B, ZNF740, ENKUR, GAS7, WNT2B, CDK5R1, PLEKHA8, SGCZ, BCDIN3D, SIAH2, LAMB1, BMPR1B, HDAC6, IFT70A, SLC6A13, EGR1, FAM110B, RFX3, MAFG, MXD1, ELF3, ATG16L2, ZNF625, PGBD2, DIO2, PRDM4, ASIC3, CPE, HAO1, HAPLN1, TMTC2, ZC3H10, SLC10A7, ZBTB40, HSPA8, KDM3A, CD82, SAMTOR, PTPRM, GABRR2, KRABD2, A2M, ATP7B, MUC12, RENBP, THBS3, SDCBP2, IKBKB, STOX2, FCGRT, DGKG, HSD3B7, NATD1, SLC2A3, GRN, ITGA10, GCLC, CLSTN2, FLCN, CCDC74A, STAT2, LYG1, LETM2, ETV1, CSRNP2, PLA2G4A, OPTN, SPMIP6, ABHD3, ZNF441, NPAS1, TMEM191B, ANGPT2, ZNF18, ZSCAN20, SFXN3, MMP25, BSCL2, EPOP, PRUNE2, PCED1B, ZBED8, ZNF442, DDR1, BTRC, SLC22A1, ADAMTS10, BBS12, CFP, RGL3, CFAP69, PROS1, TNFRSF11B, TMEM185A, LRFN5, PKD1L1, LYVE1, PPM1H, ITGB3, WDR45, ZC2HC1C, AMY2B, OSR2, KLF15, NUDT16, ZC3H11D
Column: ao5c02459_si_002.xlsx-Table_S3-Unnamed_5

Paper: PMC12019518 (part 2 of 3)
